Gene lists read by software from the paper's tables and supplementary files (Rummagene). Names were converted to human gene symbols, whatever the organism studied; row order is not kept.

Genes (39): CCND1, ATRX, NEUROD1, TEK, ARID1A, THBS1, CCNE2, CCNB1, EIF1AX, CCND3, GREM1, RB1, ATM, VHL, CCNE1, CCND2, RET, FOXA2, PIK3CA, MGMT, ASCL1, AKT1, RHEB, TP53, CDKN1B, ANGPT1, IGFLR1, TSC1, ALCAM, MEN1, PDGFRA, ANGPT2, DAXX, TSC2, PTEN, KIT, PSIP1, BIN2, PGF
Column: ijbsv12p1523.nxml--Gene
Caption: (Table **3**)  Commonly mutated genes in pancreatic neuroendocrine tumors in Taiwanese, Chinese, and Caucasian cohortsATRXMEN1ASCL1TP53mTORARID1AVHLNF1TSC2DAXXANGPT2PIK3CAPTEN

Genes (12): DAXX, NF1, ARID1A, ASCL1, PIK3CA, VHL, ATRX, PTEN, TSC2, ANGPT2, MEN1, TP53
Column: ijbsv12p1523.nxml--Study
Caption: (Table **3**)  Commonly mutated genes in pancreatic neuroendocrine tumors in Taiwanese, Chinese, and Caucasian cohortsATRXMEN1ASCL1TP53mTORARID1AVHLNF1TSC2DAXXANGPT2PIK3CAPTEN

Paper: PMC5166493
